Paper: PMC4841779
Gene lists read by software from the paper's tables and supplementary files (Rummagene). Names were converted to human gene symbols, whatever the organism studied; row order is not kept.

Column: elife-11835-supp1.xlsx-Study_Constructs-Gene_Symbol
Caption: Blots were probed with recombinant GST-tagged SH2 and PTB probes and an anti-pY antibody (**Supplementary file 1**)  SH2 domain constructs.Cloning information and amino acid sequences for all cDNA constructs used in this analysis are listed.DOI: http://dx.doi.org/10.7554/eLife.11835.025
Genes (21): NCK2 CRK PIK3R1 NCK1 GRB7 INPPL1 ABL2 VAV2 CRKL BCAR1 GRB14 SH2D1B RASA1 FYN PIK3R2 SHC1 ABL1 PTPN11 PLCG1 YES1 GRB2

Column: elife-11835-supp2.xlsx-MS_Data-Unnamed_0
Caption: which displayed kinetics similar to that of EGFR (Figure 2A, Figure 2—figure supplement 1, **Supplementary file 2**)  Normalized FW, MS and in vivo imaging kinetics data.Normalized Data-Interactive tab provides a graph, which allows for the comparison of data from FW, MS, imaging and pY EGFR immunoblotting. To use, select the desired data from drop down menu. To remove data select 'Blank' located at the top of the menu. Normalized Data provides source data for the interactive chart (top) and all normalized data (below). Errors for FW and MS are shown as standard error of the mean and standard deviation, respectively. In vivo imaging and phosphosite specific western data are from single representative experiments. The interactive graph on the Normalized Data-Interactive tab and the data in Normalized Data tab are linked. The specific data sets used to plot curves of selected probes on the interactive graph can be found at the top of the Normalized Data tab. FW Data tab displays averaged binding quantifications for each SH2 probe. Data for each probe was normalized to the highest intensity band on each blot (Data used for Figure 2B). Error used is SEM. The number of (technical) replicate blots used is listed. MS Data tab provides sequence, Uniprot protein abbreviation and protein description for each peptide identified; indication of EGF dependence (two time points with Student’s t-test p<0.05 and one time point with at least a two-fold increase compared to untreated samples); indication of sites not associated with EGF stimulation in PhosphoSitePlus database; and the number of biological replicates in which the peptides was detected. Phosphosite abundance data is normalized to sum of signal for all eight time points. Error is represented as standard or average deviation.DOI: http://dx.doi.org/10.7554/eLife.11835.026
Genes (98): PARD3 MAPK1 HIPK2 ENO1 CDV3 EGFR EPHB4 ERBIN MYH9 FRK DLG3 PTK6 RPS10 PHACTR4 KIAA1671 ANXA1 TNK2 ITSN2 RBCK1 PTK2B ATP1A1 CTNND1 PRP4K ADAM9 CTTN ERBB2 DAPP1 C11orf52 SHB AFAP1L2 STX4 FLOT1 G3BP1 BCAR1 MAPK3 ERBB3 EPHA2 PKN2 KRT5 PTPN11 PALS1 DENND2B PLEKHA7 PLCG1 ANO1 EIF4B STAT5B TNS3 PTK2 RAB7A ATP8B1 PPP1R14B GSK3B ZDHHC5 MARVELD2 PRAG1 SHC1 PLEKHA6 PDLIM1 LCK PTPRA PKP3 CRKL LSR DYRK1A OCLN EPHB2 FYB1 PXN TYK2 MAPK14 AP2B1 DSG2 NECTIN2 EPHA3 LYN ANXA2 PEAK1 JUP ARHGEF5 KIAA1217 PRKCD TOM1L2 CFL1 MPZL1 PGAM2 ANKS1A FGD6 SCRIB SERINC5 HIPK3 CBL CDK1 DSP CAV1 INPPL1 NECTIN1 GAB1
